Gene lists read by software from the paper's tables and supplementary files (Rummagene). Names were converted to human gene symbols, whatever the organism studied; row order is not kept.

Genes (21): LUC7L2, SF3B1, ADGRV1, U2AF1, CBL, TP53, ASXL1, CSF3R, PCBP2, DNMT3A, PTEN, RAD21, RIT1, CDH23, PRPF8, SRSF2, STAG2, RUNX1, EZH2, SGPP2, TET2
Column: NIHMS493477-supplement-1.doc-3-Supplementary_Table_4_Whole_exome_sequencing_of_individual_patients_without_SETBP1_mutation_1
Caption: We performed whole exome sequencing of 20 index cases with myeloid malignancies (**Supplementary Table 1**)

Genes (14): IDH2, SETBP1, NPM1, RUNX1, NRAS, IDH1, FLT3, CBL, ASXL1, SRSF2, U2AF1, KRAS, TET2, DNMT3A
Column: NIHMS493477-supplement-1.doc-7-Supplementary_Table_8_List_of_genes_and_their_annotation_screened_by_Sanger_sequencing
Caption: We performed whole exome sequencing of 20 index cases with myeloid malignancies (**Supplementary Table 1**)

Genes (187): S1PR5, DAPK1, ZNF418, PRKCB, PTAR1, LRMDA, HLA-DRB3, PAN3, PDE4DIP, HMGA2, CEP135, ADGRG1, RMC1, C17orf58, APOBEC3G, KLHL3, GBP2, C1orf21, FAR2, CBX7, TCF7, CD5, CYTH4, GCOM1, MST1R, RERE, TFPI, PRKCH, PARP12, MAML2, CLEC4C, NRIP1, BLNK, JCAD, SIPA1L1, PAXX, SH3BP4, PLCL2, CCDC183, GSTA4, IRF7, SPON1, RGPD1, BAALC, STMN3, AKAP13, NSUN3, ADI1, TNRC6B, SNRPN, GZMB, LRRN2, ST3GAL1, PAQR6, TNFRSF21, SLC44A3, MAP3K14, YWHAZ, PPP6R2, CCDC50, FCMR, ZNF154, WWTR1, MLLT3, DNTT, AJAP1, PPP3CC, LYSMD2, RETREG1, PCDHGA1, LIMS1, OSBPL3, DLK1, PTK2, TSPYL2, OPTN, PLCG1, VAV3, MEF2A, MARCHF9, ATP10A, UBASH3B, DGKE, JAKMIP2, SLC38A1, MTMR1, SNED1, IFNLR1, CAND2, BEND7, ISG20, RUBCNL, SP4, TTC28, ZC3H12C, SH3TC1, CREBBP, MAST4, SLC25A30, TCF4, CACNA2D2, UGCG, SYNE1, ERN1, SMAD1, CHRDL1, PYCR2, SELL, NIPAL2, GBP4, DDR1, YPEL1, PROM1, ANKRD6, SDK2, DEPP1, C12orf75, CARD11, SPANXA1, FMNL3, FUCA2, TSPAN7, KLHL6, ERICH1, SPTBN1, DTX3, BCL11A, STARD9, HLF, TNFSF4, SLC2A5, DMRTC1, SHANK3, ETS1, EVL, SETBP1, STRBP, TMEM63A, CXXC5, SDE2, CREBRF, ADGRL1, TMEM263, SLC15A4, GIMAP2, PLCB1, HEG1, KAT6A, GNG11, FLNB, ZNF496, LILRA4, AFF3, ANKRD13A, PPM1J, GPRASP1, MAN1A1, DLL1, NOVA1, RIMKLB, PRKD2, ZNF530, INHBA, SLC37A3, DLG3, SCN3A, TMEM204, HOOK1, HELZ2, TAP2, PPP1R16B, NCOA7, COBLL1, LOC728743, CDH4, PHF11, IQGAP2, ARPC5L, PLCXD2, STAMBPL1, DLGAP2, MEF2C, NPR3, GNB5, IL16, AMIGO2, TMEM268
Column: NIHMS493477-supplement-1.doc-9-Supplementary_Table_10a_Comparison_of_gene_expression_profiles_between_cases_with_activated_SETBP1_high_expression_and_mutation_and_SETBP1_lower_expression
Caption: We performed whole exome sequencing of 20 index cases with myeloid malignancies (**Supplementary Table 1**)

Genes (168): MCAM, AJAP1, NRG1, RHBDL3, ERVFRD-1, SLITRK6, CYP1B1, CABLES1, CWH43, CDNF, DAPL1, PPM1H, IGSF11, REDIC1, NAV3, NTRK1, KDM5D, TYR, COBL, DAB1, ORM1, DAZ1, KLHL32, BAZ1B, PLEKHS1, EIF1AY, PIR, BEX1, TNFSF11, POF1B, HOMER3, AQP4, SPTSSB, PTPRN2, PEG10, MFAP4, DSG2, DLK1, SLC6A2, ZFY, FAM124A, DPPA4, CFAP46, EPPK1, DCLK2, TMEM98, CTNND2, NPW, KCNV1, LOX, PGBD5, SNED1, KCNK12, SGCE, CTNNA3, SLC44A5, DDX3Y, INSM1, GDF10, SLITRK4, TCP11L2, FAM110B, COL1A1, TMEM74, CFHR5, MAF, SLC49A3, CXCL14, GPC5, FOXC1, POU1F1, RPS4Y1, RGS13, LDLR, DPH6, PHLDB2, TNFSF14, KALRN, TAS2R45, NCR1, PTPN14, VWF, TMEM176B, AKR1C1, UNC80, LMO3, CYP2A13, GNA14, ZNF208, GFRA1, PRKAA2, STOM, CDKN2A, MYCN, FUT2, FGFR2, TECR, CRIPTO, MECOM, SIGLEC9, ACACB, CTLA4, DTX3, IRGQ, RNF144B, CDA, HFM1, LGALS12, DEFB1, DOHH, PLA2G5, OPRM1, ABCA8, ZNF503, CLDN22, ZFP57, LRCH2, GREB1, CTSG, LRRN1, NXF3, COL4A1, DHCR24, POFUT2, PBX1, MTARC1, TBC1D31, FGF18, MCF2L2, EMC1, PTPRB, USP9Y, CDH9, WWTR1, ZC2HC1A, VMO1, PRR16, BMP2, RGS6, KLHL27, TRH, RXFP1, ELOVL2, PCDHGC4, FCAR, EDIL3, DEFA1, STK4, TMPRSS3, PPP1R9A, MYBPH, CDC25C, MDGA2, PRLR, SLC22A25, FCER2, RGS7, PTPRD, EREG, CCDC158, ERC2, RORB, AKR1C2, DOK6, MET, ST18, XIRP2, IL23R
Column: NIHMS493477-supplement-1.doc-10-Gene
Caption: We performed whole exome sequencing of 20 index cases with myeloid malignancies (**Supplementary Table 1**)

Paper: PMC3729750
